Paper: PMC12238629
Gene lists read by software from the paper's tables and supplementary files (Rummagene). Names were converted to human gene symbols, whatever the organism studied; row order is not kept.

Column: 41598_2025_Article_10323.nxml-Table_1-Gene_name
Genes (8): TIMP3 MMP9 GAPDH TFPI ABCG5 SAMSN1 TPSAB1 TK1
